Paper: PMC10842760 (part 1 of 8)
Gene lists read by software from the paper's tables and supplementary files (Rummagene). Names were converted to human gene symbols, whatever the organism studied; row order is not kept.

Column: NIHMS1954806-supplement-1.pdf-48-THY1
Genes (7): ACTA2 FOXA1 GATA3 PRRX1 SPDEF VIM ZEB1

Column: NIHMS1954806-supplement-1.pdf-49-Unnamed_23
Genes (9): ACTA2 CDH1 FOXA1 GATA3 KRT18 PRRX1 SPDEF VIM ZEB1

Column: NIHMS1954806-supplement-2.xlsx-Basal_DE_genes-gene_symbol
Genes (1338): A2ML1 AARD ABCA8 ABCB4 ABHD2 ABHD3 ABI1 ABR ACE2 ACER1 ACOT2 ACOX2 ACSF2 ACSL1 ACTA2 ACTR1A ACTR6 ACVRL1 ADAMTS18 ADAMTS2 ADAMTS6 ADAMTSL1 ADCY5 ADD1 ADGRA2 ADGRF4 ADRA2B AFDN AFF3 AGGF1 AGR2 AGR3 AGTR1 AGTRAP AHRR AIFM3 AKAP8L AKR1B10 AKR1B15 ALDH18A1 ALDH1A3 ALDH3A1 ALKBH1 ALOX12B ALOX5 ALPG ALPK2 ALPP ALS2CL ALX3 AMBP AMTN ANAPC13 ANGPTL2 ANK1 ANK2 ANKRD28 ANKRD30A ANKRD30B ANKRD35 ANKRD52 ANKRD9 ANKS1A ANO9 ANTXR2 ANTXRL ANXA5 ANXA6 ANXA8L1 AP1M1 AP1S2 AP1S3 APBB1IP APH1B APLP1 APOBEC3G AQP3 AQP5 AR ARAP1 ARB2A AREG ARFGAP2 ARHGAP27 ARHGAP6 ARHGEF10L ARHGEF19 ARHGEF37 ARID2 ARID3A ARL14 ARL2BP ARL3 ARMC9 ARMH4 ARSB ARSL ART3 ASB4 ASIC2 ASTN2 ATF3 ATG9B ATP1B1 ATP2A3 ATP5MC2 ATP6V1B2 ATP6V1D ATP7B ATP8A2 AVEN AVPI1 AZGP1 AZU1 B3GALT1 B3GAT1 B4GALNT3 BAALC BANK1 BARX1 BARX2 BBIP1 BBOF1 BBOX1 BCAP29 BCAS1 BCAS4 BCL11A BCL2L13 BCL2L14 BCO2 BCOR BCR BEST2 BEST3 BEX1 BGN BHLHE41 BIN1 BIRC3 BMERB1 BMI1 BMP3 BMP4 BMP6 BMPER BNC1 BPIFB1 BPNT1 BTBD16 BTC BTG1 C10orf90 C14orf39 C1QTNF12 C1orf116 C3 C3orf18 C6orf141 C6orf15 CA3 CA5B CA9 CACNA1D CACNA1G CACNA2D2 CACNG8 CAGE1 CALB1 CALB2 CALCB CALCRL CALM1 CAMK1 CAMK2N2 CAPN1 CAPNS2 CARMIL2 CARMIL3 CARS1 CASP14 CBLN1 CBLN2 CBX5 CCDC40 CCDC92 CCL2 CCM2L CCN4 CCN6 CCNA1 CCNC CCNL1 CD14 CD248 CD99L2 CDC20B CDH10 CDH11 CDH12 CDH16 CDH19 CDH3 CDH6 CDK15 CDK17 CDK4 CDKAL1 CDYL2 CEACAM1 CEMIP CEP112 CEP170 CEP170B CEPT1 CES3 CFI CFL2 CGB7 CGGBP1 CGNL1 CHGB CHI3L1 CHI3L2 CHMP1B CHMP4C CHMP7 CHODL CHP1 CHRD CHST1 CIDEB CIMAP2 CIMIP2C CITED4 CLCA4 CLDN8 CLEC1A CLEC3B CLEC7A CLGN CLIP3 CLMB CLU CMKLR1 CMTM4 CMYA5 CNIH3 CNPY4 CNTNAP1 COL11A1 COL14A1 COL17A1 COL1A1 COL1A2 COL3A1 COL5A2 COL5A3 COL9A3 COQ8A CORO2B CP CPSF4L CR2 CREB3L1 CREG2 CRHBP CRY1 CRYAB CRYBB3 CRYBG2 CRYM CSAG1 CSGALNACT2 CST1 CSTA CTBP1 CTNND1 CTSH CTSL CTTN CTTNBP2 CWH43 CXCL10 CXCL11 CXCL16 CYFIP2 CYP26A1 CYP46A1 CYP4F3 CYP7B1 CYRIA CYSLTR1 DAB1 DACH1 DACT1 DACT3 DAPK2 DAPP1 DBT DCLK2 DCN DCTN6 DDAH1 DDB2 DDC DDN DDR1 DDR2 DDX23 DDX3X DDX60 DEGS2 DENND2C DENND3 DENND5A DEPP1 DGAT2 DGKA DGKI DHDH DHFR DHRS1 DHRS3 DIO1 DKK2 DLC1 DMBT1 DMKN DNAH2 DNAJB1 DOC2A DOP1B DPF3 DPH3 DPT DPY19L3 DPYSL3 DRAM2 DRC9 DRD1 DRD2 DSC2 DSC3 DSG2 DSG3 DSP DTNB DUOX1 DUOX2 DUOXA1 DYNC1LI1 ECEL1 ECSCR EDNRA EFEMP2 EFNA1 EGFR EGR1 EID1 EIF1AX EIF2B2 EIF2S1 EIF4EBP3 ELAPOR1 ELFN1 ELMO3 ELN ELP3 ELP6 EML1 EML2 EMP3 EMX1 EMX2 EN1 ENOX1 ENPP1 ENPP2 ENPP5 ENPP6 ENTPD1 ENTPD4 ENTPD7 ENTREP2 EPGN EPHA5 EQTN ERBB4 ERG ERGIC1 ERH ERICH5 ESCO2 ESPNL ESRRB ETV6 ETV7 EVA1C EVI5 EXOC3L1 F11R F2RL2 F7 FABP4 FABP7 FAIM2 FAM131C FAM133A FAM13C FAM156A FAM167A FAM181B FAM217B FAM3B FAT2 FAT4 FBN1 FER1L6 FES FGD2 FGD5 FGF1 FGF12 FGF5 FGF9 FGFBP1 FGFRL1 FGG FHIP1A FICD FILIP1L FKBP7 FLI1 FLNC FLT3 FMN2 FMNL3 FMOD FN1 FOXA2 FOXC1 FOXD1 FOXI1 FOXP1 FOXP3 FOXQ1 FOXS1 FRMD3 FRMD8 FSIP1 FUS FUT2 FUT8 FXYD6 FYB1 FZD4 G6PC3 GAB3 GABRB3 GABRP GAL GALNT10 GALNT15 GALNT16 GAS2L2 GAST GATM GBE1 GBGT1 GBP4 GBP6 GCHFR GCLC GDF7 GDNF GEM GFI1 GFOD1 GFRA3 GIPC1 GJA9 GJB2 GJB3 GJB4 GJB5 GJB6 GLI1 GLYATL1 GLYATL2 GNA14 GNA15 GNG11 GOLIM4 GPAM GPC5 GPD1L GPR12 GPR135 GPR87 GPRIN2 GREB1 GRID2 GRIK3 GRIK4 GRM4 GRPR GSDMB GSDMC GSTM1 GTF2A1 GUCY1A2 GXYLT1 H2AC25 H2BC26 HACD2 HAS2 HCAR2 HCN2 HECTD2 HELB HEMK2 HEPH HES2 HGD HGF HHIP HIPK3 HLA-DOB HLA-F HNF4A HNRNPLL HOOK2 HOXC5 HPX HRCT1 HSD11B2 HSDL1 HSF2 HTR1B HYAL4 ICA1L IDH1 IER2 IER3 IFFO2 IFI27 IFI44L IFI6 IFIH1 IFNGR1 IFT81 IGDCC3 IGDCC4 IGF2 IGFBP4 IGFL1 IGFN1 IGSF21 IGSF23 IGSF8 IGSF9B IKBIP IL12RB2 IL1A IL1R1 IL1RN IL20RB IL22RA2 IL23A IL34 IL6ST ILDR2 ILRUN IMPA2 IPCEF1 IQGAP2 IRF6 IRX4 ISCA2 ISLR ISM2 ITGA10 ITGA11 ITGB6 ITGB7 JADE1 JAKMIP1 JAKMIP2 JAM3 JMJD4 JUNB JUP KANK1 KAZALD1 KCNAB1 KCNB2 KCNE4 KCNJ12 KCNMA1 KCNN3 KCNN4 KCTD6 KDM2A KDR KHDC1L KIAA0232 KIAA1143 KIF26B KIF2A KIFBP KLC3 KLF2 KLHDC1 KLHDC7B KLHL31 KLHL34 KLHL36 KLHL4 KLHL41 KLK10 KLK5 KLK6 KLK7 KLK9 KLRG1 KPNA7 KRT13 KRT14 KRT15 KRT16 KRT17 KRT23 KRT5 KRT6A KRT6B KRT6C KRT86 KRT9 KRTCAP3 LAMA2 LAMA3 LAMB3 LAMP3 LARP7 LARS2 LCN2 LGALS7B LGALS9 LGI2 LGR6 LIMD1 LIN28B LIN54 LIN7A LIPK LMBR1 LMCD1 LONP1 LONRF2 LOXL1 LPAR4 LPAR5 LPL LRP2 LRRC15 LRRC2 LRRC49 LRRC7 LSAMP LSM3 LSR LTB LUM LXN LY6D LY75 LYPD5 LYRM1 LYSMD3 LZTS3 MACC1 MAEL MAGEB4 MAGEC1 MAGEC2 MAGED2 MAK MAN1C1 MAP1A MAP1B MAP3K12 MAP3K21 MAPK4 MAPK8IP1 MARCO MARK2 MAT1A MATN3 MCC MCCC1 MCFD2 MCM3AP MEAK7 MED14 MED15 MEGF11 MELTF METTL6 MEX3B MGAT2 MIA MICAL2 MICALL1 MKRN2OS MLEC MMP1 MMP11 MMP16 MMP2 MMP20 MMP24 MMP28 MMP7 MMRN2 MOB3B MOCOS MOGAT2 MPP1 MPP4 MPZL2 MRFAP1 MROH1 MT1G MTMR9 MTUS2 MUC1 MUC20 MUC3A MUC4 MVB12B MX1 MXRA8 MYC MYLK3 MYO3B MYOM3 MYOZ1 MYRIP NALF1 NAP1L1 NAV3 NBAS NBEA NBL1 NBPF15 NCAM1 NCAM2 NCAN NCCRP1 NCF1 NCK2 NCOA7 NDNF NDRG4 NEDD4 NEFH NEXN NFAM1 NFASC NFYC NHLH1 NHSL3 NIN NKAIN1 NKX2-1 NMB NMI NOL4 NOTCH1 NOX5 NPFFR1 NPY4R NR1H3 NR4A2 NR6A1 NRARP NRDE2 NRG4 NRXN3 NSMCE3 NT5DC4 NTF4 NTNG2 NTRK2 NTS NUAK1 NUCB2 NUDT4 NWD1 NXPH3 OAS1 OAS2 OBP2A OBP2B ODAD3 ODC1 OLFM4 OPRK1 ORAI2 ORM2 OSBP2 OSBPL1A OSTF1 OSTM1 OTOGL OTX1 OXTR P3H1 P4HA3 PACSIN3 PADI1 PANX2 PAQR3 PAQR7 PARP9 PATJ PAX2 PBK PC PCBP2 PCDH10 PCDH8 PCDHB12 PCDHB7 PCDHGA6 PCDHGA7 PCDHGA9 PCGF6 PCM1 PCMTD1 PCNX4 PCOLCE PCP4 PCSK2 PCSK6 PDE11A PDE12 PDGFA PDGFRB PDHB PDZK1IP1 PERP PFAS PGAP4 PGLYRP3 PGLYRP4 PHACTR2 PHACTR3 PHF21B PHLPP1 PHOSPHO1 PHTF2 PIGH PIP PIP4K2A PITX1 PLCD1 PLCD4 PLCG1 PLCG2 PLCXD3 PLEKHA1 PLEKHG1 PLEKHN1 PLP1 PLPP5 PLPPR4 PLSCR1 PLSCR2 PLXDC1 PLXND1 PNLIPRP3 PNMA1 PNMT PNPLA7 POC5 POLK POLN POLR1F POLR2J3 POLR3GL PON3 POSTN POU3F3 PPEF1 PPFIA1 PPP1R12A PPP1R14C PPP1R16B PPP1R3F PRAF2 PRDM16 PREX1 PRKCA PROKR2 PROM1 PROM2 PRPS1 PRRG4 PRRT3 PRRX1 PRSS16 PRSS33 PRSS53 PSG5 PSMB10 PSORS1C2 PSTPIP2 PTGES PTGS2 PTH1R PTPN2 PTPN21 PTPRCAP PTPRF PTPRG PTPRN PTPRN2 PTPRQ PXK QRFPR RAB11FIP2 RAB12 RAB28 RAB39B RAB3B RABEP1 RAD18 RAET1L RAF1 RAG1 RALBP1 RANBP3L RAP2B RAPGEF6 RAPGEFL1 RARG RARRES1 RASGRF2 RASIP1 RASL11B RASSF6 RBM3 RBM6 RBP1 RBPJ RCE1 RDH10 RERGL RET RETSAT RFX7 RFX8 RGCC RGMA RGMB RGN RGS2 RGS6 RHBDL2 RHCG RHEX RHOA RHOB RHOH RHOU RHOV RINL RIOK2 RIOK3 RIPOR3 RNF149 RNF169 ROBO2 ROPN1 RPH3AL RPL12 RPS3 RRP7A RSPO2 RTKN RTL5 RTL9 RTN1 RTN4R RTP4 RTRAF RUFY4 RUNX1T1 RWDD1 RYR1 S100A1 S100A2 S100A7 S100A7A S100A9 S100B S1PR3 SAA1 SAA2 SACK1A SACK1B SACK1E SACK1H SACS SALL1 SAMD14 SAMD4B SARAF SARM1 SCG2 SCML1 SCN3A SCN9A SCNN1B SCNN1G SCPEP1 SCRG1 SCUBE1 SCUBE2 SDCBP2 SEC14L2 SEC22C SEC23A SEC23IP SEC24D SEC61A2 SEMA5A SERPINA3 SERPINA5 SERPINB13 SERPINB2 SERPINB3 SERPINB4 SERPINB5 SERPINB7 SERPINF1 SERPINI1 SFN SFRP1 SFRP2 SFT2D2 SH2D2A SH2D6 SH3RF2 SHC2 SHC4 SHMT1 SHOC2 SHQ1 SHROOM4 SIK1 SIRPB2 SIRT1 SIRT5 SLC14A1 SLC15A1 SLC15A2 SLC16A6 SLC17A7 SLC1A2 SLC1A4 SLC1A6 SLC25A13 SLC25A30 SLC26A1 SLC26A4 SLC26A9 SLC28A1 SLC28A3 SLC2A3 SLC30A5 SLC34A2 SLC35B4 SLC38A5 SLC38A6 SLC39A2 SLC44A2 SLC44A3 SLC44A4 SLC44A5 SLC45A1 SLC4A8 SLC66A1 SLC6A14 SLC6A15 SLC6A2 SLC6A6 SLC9A2 SLCO5A1 SLF1 SLF2 SLPI SLURP1 SLX4 SMARCD1 SMIM29 SMOC1 SMPD1 SNED1 SORBS1 SOX10 SOX15 SOX2 SP5 SPARC SPI1 SPRED2 SPRED3 SPRR1B SPRY1 SPRY4 SPSB1 SRARP SREK1IP1 SRGN SSPN SSTR2 ST3GAL2 ST3GAL5 STAC2 STARD3NL STAT3 STEAP4 STK3 STOX2 STRADB STX18 STX2 STXBP1 STYK1 SULT1B1 SULT1E1 SV2B SYAP1 SYDE1 SYNC SYNE3 SYNGR3 SYP SYPL2 SYT1 SYT11 SYT5 SYT8 TACR1 TACSTD2 TAF9 TAFA3 TAGAP TAMALIN TAP2 TAPBPL TAS1R3 TASP1 TBC1D19 TBC1D22A TBCEL TBL1X TBX19 TBXAS1 TCF20 TCHHL1 TCN1 TDO2 TDP1 TDRD12 TDRD9 TECR TESK2 TF TFCP2L1 TFF1 TFF3 TFPI TGFA TGFB3 TGM1 TGM5 THY1 TIGD2 TIMM29 TINAGL1 TLR1 TLR10 TLR2 TLR5 TLR6 TLR7 TLX1 TM9SF3 TMA7 TMCO6 TMED8 TMEFF2 TMEM102 TMEM119 TMEM123 TMEM130 TMEM150C TMEM158 TMEM179 TMEM182 TMEM204 TMEM237 TMEM41A TMEM51 TMEM79 TMPRSS11E TMPRSS3 TMT1A TNF TNFAIP6 TNFRSF6B TNFSF11 TNFSF13B TNFSF14 TNIP3 TNK1 TNNI2 TNPO1 TNRC6C TNS2 TOP3B TOP6BL TOX3 TP53I3 TP53INP2 TP63 TPK1 TRABD TRADD TRAK2 TRAM2 TRIB1 TRIM11 TRIM15 TRIM17 TRIM22 TRIM29 TRIM3 TRIM31 TRIM36 TRIM38 TRIM62 TSPAN10 TSPAN5 TSPYL4 TTBK1 TTC22 TTC28 TTC39B TTC6 TTC7A TUBA1B TUT7 TXNDC15 TYMP UACA UAP1L1 UBAC2 UBR7 UGDH UGP2 UGT1A6 ULK4 UNC13A UNC93B1 UPK1B USH1G USP18 USP31 USP9X UVSSA VANGL2 VASH1 VAT1L VCAN VGF VIT VPS33A VSIR VSNL1 VTCN1 VTN VWA2 VWA3B VWA7 WAPL WDR25 WDR35 WDR72 WDR82 WFDC2 WFS1 WIPF3 WNT10A WNT11 WSCD1 XBP1 XXYLT1 YBX3 YIPF2 ZBP1 ZC3H14 ZCCHC24 ZDHHC17 ZEB1 ZEB2 ZFAND1 ZFAT ZFP36 ZFP42 ZFX ZFYVE28 ZIC2 ZMAT1 ZMYND15 ZNF133 ZNF165 ZNF175 ZNF385C ZNF423 ZNF546 ZNF703 ZP1 ZSWIM4

Column: NIHMS1954806-supplement-2.xlsx-Luminal_DE_genes-gene_symbol
Genes (2239): AAGAB ABCA1 ABCA3 ABCA4 ABCB7 ABCC11 ABCC5 ABCC8 ABHD11 ABHD2 ABI3BP ABRAXAS1 ACAN ACER2 ACO1 ACOT4 ACOT6 ACTA2 ACTBL2 ACTC1 ACTRT3 ACVR1 ACVR1B ACVR2B ADA ADAM12 ADAMTS10 ADAMTS12 ADAMTS16 ADAMTS19 ADAMTS2 ADAMTS3 ADAMTS5 ADAMTS6 ADCK2 ADCY2 ADCY5 ADCY6 ADCY7 ADCYAP1 ADD2 ADGRE1 ADGRF4 ADGRG2 ADGRL3 ADH5 ADM ADO ADORA2B ADRA1B ADTRP AEBP1 AFAP1L1 AFG3L2 AGAP6 AGBL4 AGFG2 AGR2 AGR3 AGXT AHNAK2 AIG1 AIM2 AJM1 AK8 AKAP12 AKAP13 AKR1B1 AKR1B10 AKR1B15 AKR1C1 AKR7A3 AKT1 ALB ALDH18A1 ALDH1L2 ALDH3A1 ALDH3B2 ALDH4A1 ALDH6A1 ALDH7A1 ALPK2 ALPL ALX1 AMBP AMIGO2 AMN AMPD2 ANAPC7 ANGEL2 ANGPT1 ANK1 ANKAR ANKDD1A ANKRD30A ANKRD33B ANKRD46 ANKRD52 ANKRD7 ANLN ANO7 ANPEP ANTXR1 ANTXR2 ANXA10 ANXA2 ANXA2R ANXA8L1 ANXA9 AOAH AOX1 AP3B2 AP3M1 APBA3 APCDD1L APOBEC3C APOBEC3G APOBR APOD APOL6 AR ARAP1 ARF3 ARFGAP1 ARFGEF3 ARG2 ARHGAP21 ARHGAP22 ARHGAP23 ARHGAP31 ARHGAP6 ARHGEF28 ARID2 ARID3A ARID3B ARID4A ARL14 ARL14EPL ARL15 ARMCX1 ARMCX2 ARPC1B ARPC3 ARPP19 ARSG ARSI ARSJ ART3 ARX ASAH1 ASAH2B ASB16 ASB2 ASB8 ASB9 ASCL2 ASIC2 ASPH ASTN2 ATAD2B ATG10 ATG101 ATOSA ATP10D ATP12A ATP2A3 ATP2B4 ATP5MC1 ATP5MC2 ATP5ME ATP6V0A4 ATP6V0E2 ATP6V1G1 ATP7B ATP8A2 ATP8B3 ATXN7L3B AVPI1 AXL B3GAT1 B4GALNT1 BAALC BACH2 BAG2 BAHD1 BAIAP2L2 BAIAP3 BANK1 BASP1 BATF2 BAZ2A BBOF1 BBOX1 BBS12 BCAS1 BCAS4 BCDIN3D BCHE BCLAF3 BCO2 BCOR BDNF BEND6 BEST2 BEX1 BFSP2 BICC1 BIRC2 BIRC3 BLOC1S1 BMI1 BMP1 BMP2 BMP7 BMPER BNC1 BNC2 BOD1 BPI BPIFB2 BRI3BP BRICD5 BRWD1 BST1 BTBD19 BTN2A1 BTN2A2 BTN3A1 BTN3A2 BTN3A3 BYSL C10orf90 C11orf96 C12orf57 C12orf76 C17orf58 C19orf12 C1QTNF1 C1R C1RL C1S C21orf58 C2CD2L C2orf81 C3 C3orf70 C5AR2 C5orf46 C7 C7orf57 C8orf48 C8orf58 C9orf152 C9orf85 CA13 CA3 CA9 CAB39L CABLES2 CACFD1 CACNA1D CACNA2D1 CACNA2D2 CACNA2D3 CACNB3 CACNG7 CADPS2 CAGE1 CALB1 CALB2 CALD1 CALM1 CAMK4 CAMP CAND2 CAPG CAPN9 CARD16 CARMIL3 CARNS1 CASKIN1 CASP1 CASP10 CASP4 CAV1 CAV2 CAVIN1 CAVIN2 CAVIN3 CBFA2T3 CBX8 CCDC102A CCDC121 CCDC125 CCDC144A CCDC149 CCDC190 CCDC40 CCDC60 CCDC77 CCDC80 CCDC85A CCDC85B CCDC88A CCDC88B CCDC92 CCDC9B CCIN CCL20 CCL26 CCM2L CCN1 CCN2 CCN4 CCN5 CCNA1 CCT4 CD109 CD14 CD180 CD200 CD247 CD274 CD40 CD44 CD46 CD58 CD59 CD68 CD70 CDA CDC20 CDC37 CDC37L1 CDC42EP3 CDH11 CDH13 CDH18 CDH19 CDH2 CDK15 CDK17 CDKL1 CDKN2B CDSN CEBPD CELF3 CELSR3 CEMP1 CEP89 CERS6 CES3 CFAP157 CFAP184 CFAP298 CFAP65 CFAP74 CFAP92 CFB CFH CFI CH25H CHD9 CHGB CHI3L1 CHI3L2 CHMP1B CHN2 CHODL CHRD CHRDL1 CHRNA3 CHRNA9 CHST3 CHST4 CHST6 CHST8 CHSY3 CHTF8 CIAO3 CIB3 CIBAR1 CIMAP2 CIMIP2A CIMIP2B CIPC CIROZ CISD3 CISH CLCF1 CLCNKA CLDN10 CLDN9 CLEC3B CLIP4 CLK2 CLMB CLMP CLN3 CLXN CMKLR2 CMPK1 CMTM3 CMTM8 CMTR1 CNFN CNOT10 CNOT6 CNP CNRIP1 CNTD1 CNTLN CNTN5 CNTNAP1 CNTNAP3 CNTNAP3B COL12A1 COL16A1 COL17A1 COL18A1 COL1A1 COL1A2 COL21A1 COL4A1 COL4A2 COL4A6 COL5A3 COL6A1 COL6A2 COL6A3 COL7A1 COL8A1 COL8A2 COLGALT1 COLQ COMMD3 COMMD7 COMTD1 COQ2 COQ6 CORO1A CORO1B CORO2A COTL1 COX14 COX16 COX6B2 COX6C COXFA4L3 CP CPA2 CPA4 CPLX1 CPNE8 CPVL CRAT CREB3 CREB3L4 CREG2 CRIM1 CRIP3 CRY2 CRYAB CRYBA2 CRYM CSAG1 CSDC2 CSF1 CSK CSNK2A2 CSPG4 CSPG5 CSRNP2 CSRP2 CST4 CT83 CTAG2 CTBP1 CTH CTNNA2 CTPS2 CTRL CTSC CTSL CTTNBP2NL CXCL1 CXCL10 CXCL11 CXCL2 CXCL3 CXCL5 CXCL6 CXCL8 CXXC5 CYB5B CYFIP2 CYGB CYLD CYP1B1 CYP21A2 CYP24A1 CYP26A1 CYP27C1 CYP4F11 CYP4Z1 CYP7B1 CYYR1 DAB2 DACT2 DALRD3 DAPK1 DAW1 DCBLD2 DCN DCP2 DCTN6 DDIT4L DDO DDR2 DDX18 DDX23 DDX43 DDX49 DDX60 DDX60L DEDD2 DEGS2 DENND2B DENND2C DENND3 DENND5B DEPDC1 DEPP1 DFFA DGKB DGKQ DGKZ DHDH DHRS13 DHRS7B DHX58 DIDO1 DIMT1 DIO1 DIRAS3 DISP3 DKK1 DKK3 DLC1 DLG2 DLG5 DLK2 DLL4 DLX4 DMKN DNAAF2 DNAAF8 DNAH8 DNAI1 DNAJB4 DNAJC1 DNAJC14 DNALI1 DNASE1 DNM3 DOCK10 DOK5 DOK7 DOLK DOP1B DORIP1 DPP4 DPYD DSC3 DSE DSEL DST DTD2 DTWD2 DUOX2 DUOXA1 DUSP28 DUSP4 DVL3 DYNC1LI2 DYNC2I2 DYNLRB1 DYNLT1 DYNLT2B DYRK1B DYSF DZIP1 DZIP1L E4F1 EAPP EBF1 EBI3 EBNA1BP2 ECM2 EDIL3 EDNRB EEF1A1 EEFSEC EEPD1 EFCAB11 EFEMP2 EGFLAM EGFR EHBP1 EHBP1L1 EHD2 EID3 EIF2B3 EIF2B5 EIF3D EIF3G EIF4A3 EIF4EBP2 EIF4EBP3 ELAPOR1 ELK3 ELMOD2 ELOVL2 EMC1 EMG1 EMP1 EMP2 EMP3 EMX1 EN1 ENDOG ENO1 ENO3 ENOSF1 ENPP2 ENPP3 ENSA ENTPD5 ENTPD8 EOGT EPHA3 EPM2A EPSTI1 EREG ERGIC1 ERH ERI2 ERLIN1 ERLN ERMN ERRFI1 ERV3-1 ESRRB ETFBKMT ETNK2 ETS1 EVA1C EVC2 EVI2A EVI2B EXD2 EXOC6 EXT1 EXT2 F2RL1 F2RL2 F3 F7 FADS3 FAHD2B FAIM2 FAM110A FAM114A1 FAM171A1 FAM180A FAM20A FAM217B FAM222A FAM222B FAM229A FAM241A FAM43B FAM47E FAM78A FANCF FAP FAS FAT2 FAT4 FAXDC2 FBN1 FBXL12 FBXL13 FBXL3 FBXO15 FBXO17 FBXW4 FEM1C FES FEZ2 FFAR2 FGD2 FGD5 FGF2 FGFR2 FHL1 FHL3 FIBIN FILIP1 FKBP11 FKBP1B FKBP3 FLI1 FLNA FLNC FLRT2 FLT3LG FLVCR1 FMNL2 FMO2 FN1 FNDC1 FNDC3B FNDC5 FOSL1 FOSL2 FOXA1 FOXA3 FOXC1 FOXC2 FOXD4 FOXD4L1 FOXF1 FOXF2 FOXO1 FOXP3 FOXQ1 FRAT1 FRMD3 FRZB FSCN1 FSD1L FSIP1 FSTL1 FSTL3 FSTL4 FTH1 FTL FXYD6 FXYD7 FYB1 FYB2 FZD2 FZD4 FZD7 G3BP1 G6PC3 GAB3 GABRP GADD45A GADD45G GAL3ST2 GALNS GALNT13 GALNT15 GALNT5 GALNT6 GAS1 GATA2 GATA3 GBA2 GBE1 GBGT1 GBP1 GBP3 GBP4 GCH1 GCLM GCNT4 GDA GDF15 GDF5 GDPD2 GDPD3 GEMIN4 GEMIN8 GFRA1 GFRA2 GGCT GID4 GINS2 GINS3 GIPC3 GJA1 GJB3 GJD3 GK GLI1 GLIPR1 GLIPR2 GLIS1 GLIS3 GLP1R GLP2R GLS GLS2 GLT8D2 GLYATL1 GMCL1 GNA15 GNG11 GNG12 GNG13 GNG4 GNMT GNPNAT1 GOLIM4 GOLM1 GOLT1A GP2 GPC3 GPD1L GPR160 GPR176 GPR183 GPR35 GPR85 GPR87 GPX7 GRAMD2B GRAMD4 GRB7 GREB1 GREM1 GRIK3 GRIN2A GRIN3B GRM4 GRN GSDMA GSDME GSE1 GSG1L GSK3A GSKIP GSR GSTM2 GSTO1 GTF2A1 GTF2F2 GTF3C1 GTPBP8 GXYLT2 GYPC H1-10 HABP2 HACD1 HACD4 HADH HAGH HAND2 HAPLN3 HAPLN4 HBEGF HCN3 HDAC11 HDAC4 HDDC3 HEATR1 HECTD2 HECW1 HECW2 HELZ2 HEMK2 HEPH HERC1 HERC5 HES6 HES7 HEYL HGFAC HHIPL1 HID1 HILPDA HKDC1 HLA-B HLA-C HLA-DOB HLA-E HLCS HMCN1 HMGCS2 HNF4A HOMER1 HOMER3 HORMAD1 HOXA1 HOXA3 HOXC10 HOXC11 HPX HRH1 HROB HSBP1 HSD17B1 HSD17B12 HSDL1 HSPA12A HSPB2 HSPB3 HTR7 HTRA1 HTRA3 HYAL4 HYCC1 ICAM1 ICAM5 IDO1 IER3 IFFO2 IFI16 IFI27 IFI27L2 IFI35 IFI44 IFI44L IFI6 IFIT1 IFIT2 IFIT3 IFITM1 IFITM3 IFNGR1 IFT122 IFT140 IGDCC3 IGF2BP1 IGF2BP2 IGF2BP3 IGFBP6 IGFBP7 IGSF1 IGSF10 IGSF21 IGSF5 IGSF8 IGSF9B IKBIP IKZF3 IL12RB1 IL13RA2 IL15 IL15RA IL17RD IL17REL IL18 IL18R1 IL1A IL1RAP IL22RA1 IL22RA2 IL32 IL33 IL6 IL7R IMPA2 INA INHBE INIP INKA1 INO80C INPP5J INSYN2B IPMK IPO9 IQCE IQCH IQSEC1 IRAK1 IRAK2 IRAK4 IRF1 IRF9 ISG15 ISG20 ISL1 ISLR2 ISM2 ITGA11 ITGA3 ITGA4 ITGA5 ITGAX ITGB1 ITGB3 ITGB8 ITGBL1 ITPRID2 ITPRIPL1 ITPRIPL2 IWS1 JADE2 JAG1 JAK2 JPH2 KANK1 KANSL2 KAT6B KCNC3 KCNE3 KCNH2 KCNH3 KCNH6 KCNJ11 KCNJ12 KCNJ2 KCNJ4 KCNQ5 KCNT2 KCTD13 KCTD14 KDM4B KDM6B KDM7A KDR KEAP1 KIAA0040 KIAA0232 KIAA0825 KIAA1143 KIAA1549 KIAA1549L KIAA1755 KIAA1958 KIF12 KIF13B KIF16B KIF20A KIF9 KIRREL1 KIRREL2 KIRREL3 KLF17 KLF6 KLHDC2 KLHDC7A KLHDC7B KLHDC9 KLHL25 KLHL42 KLHL5 KLK3 KLK7 KMT2D KMT5C KPNA6 KRT14 KRT16 KRT17 KRT32 KRT34 KRT6B KRTAP2-3 KSR2 LAMA2 LAMA3 LAMA4 LAMB1 LAMC1 LAMC2 LAMC3 LAMP2 LAMP3 LAMTOR2 LARGE1 LATS2 LAYN LBX2 LCMT1 LCMT2 LCOR LCTL LDHB LEO1 LGALS1 LGI2 LGMN LGR5 LGR6 LIF LIFR LIME1 LIN28B LIN7A LIN7B LINGO1 LIPK LIX1L LMBR1L LMCD1 LMNB2 LNX1 LOX LOXL2 LPAR1 LPAR3 LRCH2 LRFN2 LRIG2 LRP1 LRP12 LRRC10B LRRC26 LRRC27 LRRC3 LRRC31 LRRC32 LRRC37A LRRC46 LRRC7 LRRC75A LRTM2 LRTOMT LSM14B LTB LUC7L LUZP1 LXN LY6K LY96 LYN LYRM1 LYRM9 MACIR MACO1 MACROH2A1 MAFF MAGEA12 MAGEC2 MAGED2 MAGI3 MAGIX MAML3 MAMLD1 MAMSTR MAN1B1 MAN1C1 MAOB MAP1LC3B2 MAP3K6 MAP7D1 MAP7D3 MAPK8IP1 MARCO MARVELD1 MAT2B MATN1 MBD6 MBNL1 MCAM MCCC2 MCM3AP MCM9 MCU MDH1B MDM4 MEAK7 MED23 MEDAG MEF2C MEF2D MEGF9 MEIS2 MELTF MEOX1 MET METTL4 METTL9 MFGE8 MFSD2A MGARP MGST2 MIA MICA MICALL1 MICU3 MIIP MILR1 MIMS1 MIMS2 MIPEP MLIP MLLT6 MMAA MME MMGT1 MMP10 MMP13 MMP14 MMP19 MMP2 MMP28 MMP3 MMP7 MOAP1 MOB3C MOCS3 MOK MOXD1 MPC1 MPC2 MPZ MRC2 MREG MRFAP1L1 MRGPRF MRPL24 MRPS11 MRTFA MS4A14 MS4A7 MSANTD1 MSANTD3 MSC MSI2 MSL1 MSLN MSN MSRB2 MSRB3 MSX2 MT-ATP6 MT-ATP8 MT-CO1 MT-CO2 MT-CO3 MT-CYB MT-ND1 MT-ND2 MT-ND3 MT-ND4 MT-ND4L MT-ND5 MT1E MT1G MT1X MTA3 MTCL1 MTHFR MTMR11 MTMR8 MTURN MUC2 MUC4 MUCL1 MVB12B MVP MX1 MX2 MYBBP1A MYH15 MYH7B MYL12A MYL9 MYLK MYLK3 MYO10 MYO1E MYOF MYORG MYOZ3 MYRIP MYT1 MZB1 NAA60 NAB1 NABP1 NABP2 NAGS NAMPT NAT1 NBN NCF1 NCOA5 NCOA6 NCOA7 NDC80 NDN NDRG4 NDUFA3 NDUFB4 NDUFC1 NECAB1 NECAB3 NECAP2 NECTIN3 NEDD9 NEFH NEGR1 NEK5 NEMP2 NEU4 NEXN NFAT5 NFE2 NFE2L3 NFIL3 NGF NHERF1 NHERF2 NIP7 NKAIN4 NKX2-1 NKX6-1 NLGN1 NLK NLRC3 NLRC5 NLRP1 NLRP10 NMI NMT2 NMUR1 NNMT NOB1 NOG NOX5 NPC1 NPDC1 NPFFR1 NPR1 NPRL2 NPTX1 NPY4R NR0B1 NR1H3 NR3C1 NR4A3 NRAP NRAS NRG1 NRG3 NRG4 NT5E NTRK2 NTS NUBP2 NUDCD2 NUDT15 NUDT4 NUDT8 NUMBL NUP93 NWD1 NXN NYAP1 OAS1 OAS2 OASL OAZ3 ODAD3 OLFML2B OPRK1 OPTN OR2W3 ORMDL3 OSMR OTOR OTUD7A OVGP1 OXSM P2RX5 P2RX6 P2RX7 P3H1 P3H2 P4HA3 PABPC3 PADI1 PAGR1 PAH PAK1IP1 PALLD PANX2 PAPPA PAQR4 PARP10 PARP14 PARP4 PASK PAX8 PAXX PBX1 PCBP2 PCCA PCDH10 PCDH18 PCDHB15 PCDHB3 PCDHB5 PCDHGA12 PCDHGA6 PCDHGB2 PCDHGB3 PCDHGB4 PCGF2 PCOLCE PCOLCE2 PCP4 PCSK2 PCSK9 PCTP PCYT1B PDCD1LG2 PDE1C PDE3A PDE6A PDE7A PDGFD PDGFRA PDGFRB PDLIM2 PDP1 PDPK1 PDPN PDRG1 PDZK1IP1 PEAR1 PEDS1 PEX1 PEX11A PEX11B PFKFB1 PGAP2 PGAP3 PGCKA1 PGLYRP2 PGM1 PHF12 PHF8 PI4K2B PIANP PID1 PIERCE2 PIEZO2 PIGH PIGL PIGM PIGU PIK3R2 PIM1 PIP PIP4K2B PISD PITPNB PKN2 PLA2G12A PLA2G4A PLAC8 PLAT PLAU PLAUR PLCXD3 PLEK PLEKHA8 PLEKHD1 PLEKHF2 PLEKHO2 PLIN3 PLOD1 PLOD2 PLOD3 PLPP5 PLS3 PLSCR1 PLSCR4 PLTP PMEL PML PMP22 PMVK PNCK PNMA2 PNMT PNPLA7 PODNL1 POLR2C POLR3E POPDC1 POPDC3 POSTN POU2F1 POU5F1 PPARA PPARG PPDPF PPFIBP2 PPIE PPM1A PPP1R10 PPP1R14A PPP1R15B PPP1R18 PPP1R1B PPP1R37 PPP1R3D PPP1R3F PPP1R3G PPP2R3A PPP2R5A PPP4R1 PPT1 PRCP PRDM15 PRDM4 PRDM8 PRG2 PRICKLE1 PRKAG1 PRNP PROB1 PROCR PRORP PROS1 PRPF39 PRPF40B PRR16 PRRT3 PRRX1 PRSS21 PRSS23 PRSS33 PRXL2C PSD PSEN2 PSMB10 PSMB2 PSMB8 PSMB9 PTGER2 PTGER4 PTGES PTGFR PTGIS PTGS1 PTGS2 PTN PTPN14 PTPN2 PTPN20 PTPRB PTPRCAP PTPRN2 PTPRR PTPRT PTX3 PUM3 PURG PVALB PYM1 QRFPR QRSL1 QSOX2 RAB11A RAB11FIP1 RAB12 RAB15 RAB18 RAB19 RAB26 RAB31 RAB34 RAB38 RAB3GAP1 RAB3IL1 RAB5B RAB6C RABEP1 RABEP2 RABIF RAC2 RAET1L RAG1 RAI14 RALBP1 RALGAPA1 RALGPS1 RAP1GAP RAP2B RAPGEF5 RARS1 RASA3 RASA4B RASGRP3 RBFOX2 RBM24 RBM43 RBM7 RBMS1 RBMS3 RBMXL1 RBP4 RBP7 RCBTB2 RDH16 RECK REEP6 RELA RELB RERGL RET REXO2 RFLNB RGCC RGP1 RGS2 RGS20 RGS4 RGS5 RHBDL3 RHBG RHEX RHOB RHOH RHOJ RHOQ RHOT1 RHOU RIBC1 RIGI RILP RIMKLA RIN2 RIOK3 RIPK2 RIPOR3 RMND5B RND1 RNF103 RNF133 RNF139 RNF146 RNF148 RNF182 RNF183 RNF19B RNF208 RNF38 RNF43 ROBO3 ROBO4 ROPN1 ROR1 ROS1 RPA4 RPH3AL RPL11 RPL17 RPL27 RPL36A RPL5 RPP40 RPS3 RPS6KA4 RPS6KA5 RPS6KB2 RPS8 RRAGC RRAS2 RRBP1 RSAD2 RSPH1 RSPO3 RTKN2 RTL9 RTN4IP1 RTP4 RTRAF RUBCNL RUMY3 RUSC1 RXFP1 RYR3 S100A2 S100A3 S100A6 S1PR1 SAA1 SAA2 SAA4 SACK1D SACS SALL4 SAMD9 SAMD9L SARNP SATB2 SAXO5 SBK1 SCARA5 SCARF1 SCARF2 SCGB2A1 SCGB3A1 SCGN SCHIP1 SCLT1 SCN2A SCPEP1 SCRG1 SCUBE2 SEC14L2 SEC16A SEC63 SECTM1 SEH1L SELENBP1 SELPLG SEMA3A SEMA4C SENP1 SEPHS2 SERF2 SERINC4 SERPINA3 SERPINB2 SERPINB3 SERPINB4 SERPINB5 SERPINB7 SERPINB8 SERPINE1 SERPINE2 SERPING1 SERPINH1 SERPINI1 SERTAD3 SF3A3 SFRP2 SFTPA2 SFXN2 SGK1 SGPL1 SH2D5 SH3KBP1 SH3PXD2B SH3RF2 SH3TC2 SHC4 SHFL SHISA3 SHISAL1 SHMT2 SHPRH SHTN1 SIDT1 SIK1 SIM1 SIM2 SIPA1L3 SIRPB1 SIRPB2 SKIC2 SKOR1 SLC10A5 SLC11A2 SLC12A2 SLC12A4 SLC13A2 SLC15A3 SLC16A1 SLC16A4 SLC16A6 SLC16A7 SLC1A2 SLC1A3 SLC1A5 SLC22A3 SLC25A18 SLC25A29 SLC25A32 SLC25A37 SLC26A1 SLC26A2 SLC26A9 SLC28A1 SLC28A3 SLC2A1 SLC2A10 SLC2A3 SLC34A2 SLC35F3 SLC35G2 SLC37A1 SLC37A2 SLC38A4 SLC39A14 SLC39A9 SLC40A1 SLC44A4 SLC4A8 SLC5A3 SLC5A8 SLC66A3 SLC6A15 SLC7A6OS SLC7A7 SLC8A1 SLC9A1 SLC9A2 SLC9A6 SLC9A9 SLC9B1 SLCO1B3 SLFN12 SLFN12L SLIT2 SLITRK5 SLITRK6 SLX4 SMAD3 SMAD7 SMARCD2 SMARCE1 SMCHD1 SMG7 SMIM1 SMIM10 SMIM14 SMIM19 SMIM43 SMIM5 SMOC2 SMOX SMPD3 SMPX SMUG1 SMURF1 SMYD3 SNAI2 SNAP23 SNCA SNCAIP SNCG SNRNP35 SNX27 SNX32 SNX7 SOCS3 SOD2 SOD3 SORL1 SOWAHA SOX13 SOX15 SOX2 SOX7 SP100 SPAG9 SPARC SPATA2 SPATA24 SPATS2 SPATS2L SPDEF SPDL1 SPEG SPESP1 SPHK1 SPINK6 SPINK8 SPMAP2L SPMIP4 SPMIP6 SPOCD1 SPOCK3 SPON2 SPOPL SPP1 SPTBN4 SPTLC1 SPTLC2 SPTSSB SQLE SQSTM1 SRARP SRCIN1 SRGN SRPK3 SRPX SRPX2 SS18L1 SSC5D ST3GAL3 ST3GAL6 ST6GAL2 ST6GALNAC5 ST8SIA4 STAC STAC2 STARD10 STARD3 STARD8 STARD9 STAT1 STAT3 STAT5A STAT6 STEAP2 STING1 STK10 STK38 STMND1 STOX2 STRBP STX11 STX3 STX6 STXBP5L SUCO SULT1B1 SUOX SUPT3H SUSD5 SUSD6 SVIL SYCP2L SYDE1 SYNC SYNGR2 SYNM SYNPO SYP SYT13 SYT14 TACR1 TADA1 TAF13 TAF1D TAFA3 TAFA5 TAGLN TANGO6 TAP1 TAP2 TAPBP TAPT1 TAS1R3 TBC1D2 TBC1D30 TBX15 TBX18 TCAIM TCAP TCEANC TCN2 TDG TDP1 TDRD12 TEC TEK TEKT5 TENM1 TENM2 TENM3 TENT5A TENT5C TESK1 TET2 TET3 TEX9 TFAP2B TFF1 TFF3 TFIP11 TFPI TFPI2 TGFB3 TGFBI TGFBR2 TGFBR3 TGM2 TH THBS1 THBS2 THEMIS2 THOC5 THPO THRA THY1 TICAM2 TIMM17B TIMP2 TLCD3A TLL1 TLNRD1 TLR1 TLR10 TLR3 TLR6 TLX3 TM4SF18 TM4SF19 TM6SF2 TM9SF3 TMA7 TMBIM6 TMC6 TMC8 TMCO6 TMED1 TMED5 TMEFF2 TMEM100 TMEM101 TMEM106C TMEM11 TMEM119 TMEM121B TMEM129 TMEM130 TMEM135 TMEM140 TMEM145 TMEM14C TMEM150C TMEM154 TMEM156 TMEM171 TMEM175 TMEM183A TMEM198 TMEM200A TMEM200B TMEM210 TMEM217 TMEM229B TMEM232 TMEM260 TMEM268 TMEM31 TMEM35B TMEM59L TMEM62 TMEM71 TMEM80 TMEM86A TMEM92 TMPRSS6 TMT1B TMTC4 TNF TNFAIP2 TNFAIP3 TNFAIP6 TNFRSF11B TNFRSF12A TNFRSF8 TNFRSF9 TNFSF14 TNFSF9 TNIP1 TOB1 TOM1L1 TOR2A TOR4A TOX TP53I3 TP53INP2 TPM2 TPPP3 TPRN TPST2 TRAF3 TRAPPC2 TRHDE TRIM21 TRIM22 TRIM24 TRIM3 TRIM36 TRIM47 TRIM5 TRIM58 TRIM62 TRIML2 TRIP6 TRO TRPC4 TRPC6 TSLP TSNARE1 TSPAN10 TSPAN13 TSPYL4 TTC1 TTC22 TTC36 TTC39A TTC4 TTC6 TUBB1 TUBB6 TUSC2 TWIST1 TXK TXLNB TXNDC2 TYMS UBASH3B UBE2I UBE2L6 UBE2N UBE2NL UBE2T UBE3B UBE3D UBL3 UBLCP1 UBN2 UBR4 UBR7 UCHL1 UCK2 UGT2B15 UHRF2 ULK1 ULK2 UNC119 UPP1 UQCC6 UROD USB1 USP14 USP30 USP38 USP44 USP45 USP7 UTP4 UTP6 UVSSA VAT1 VCAN VCF2 VDAC1 VEGFA VEGFC VGLL3 VIM VIT VLDLR VNN1 VPS33A VPS37C VWA5B2 WARS2 WASHC5 WBP1 WDFY4 WDR3 WDR44 WDR86 WDTC1 WFIKKN1 WFS1 WNT10A WNT11 WNT2B WNT5B XAF1 XBP1 XDH XPO5 YAP1 YPEL3 YTHDF1 ZBED2 ZBTB20 ZBTB37 ZBTB39 ZBTB41 ZBTB42 ZBTB6 ZC3H10 ZC3H12C ZCCHC3 ZDHHC13 ZDHHC8 ZEB1 ZEB2 ZER1 ZFP42 ZFP57 ZFP62 ZG16B ZIK1 ZMAT2 ZMYM1 ZNF101 ZNF117 ZNF132 ZNF138 ZNF157 ZNF195 ZNF197 ZNF213 ZNF215 ZNF22 ZNF280A ZNF280B ZNF385A ZNF385D ZNF410 ZNF432 ZNF444 ZNF532 ZNF552 ZNF589 ZNF596 ZNF664 ZNF667 ZNF688 ZNF689 ZNF703 ZNF710 ZNF764 ZNF816 ZNRF2 ZPLD1 ZPR1 ZRSR2 ZSCAN12 ZSCAN20 ZSWIM5 ZSWIM8 ZUP1 ZWINT ZZZ3

Column: NIHMS1954806-supplement-2.xlsx-Subtype-specific_TFs-transcription_factor
Genes (46): AR ASCL2 BCL11A BNC1 BNC2 DLX4 EBF1 ELK3 EN1 ETV6 FOXA1 FOXC1 FOXS1 GATA2 GLI2 GLIS1 GLIS3 IRX4 MEF2D MSANTD3 MSX2 MYBL1 MYT1 PBX1 PCGF2 POU2F2 PRDM8 PRRX1 RBPJ RFX8 SOX10 SOX13 SPDEF TEAD1 TFAP2B TFCP2L1 TFE3 TLX1 TWIST1 XBP1 ZEB1 ZNF133 ZNF444 ZNF689 ZNF703 ZNF804A

Column: NIHMS1954806-supplement-2.xlsx-Top_20_variable_SEs-gene
Genes (655): AARD ABCA4 ABCC2 ABCC3 ABHD5 ACAA2 ACTL7B ACTR3C ACTR6 ADAMTS15 ADAMTS6 ADAMTSL1 ADAP1 ADAT2 ADCY5 ADCY9 ADGRE5 ADGRF1 ADGRL2 ADORA2B ADRB2 ADTRP AGAP3 AHNAK2 AK3 AKAP10 AKR1E2 AKT3 ALDH3A1 ALDH3B1 ALDH3B2 ALS2CL ALX4 AMZ1 ANGPT1 ANK1 ANKRD30B ANP32A ANXA10 ANXA2R ANXA3 ANXA8L1 ARB2A ARHGAP18 ARHGAP21 ARHGAP23 ARHGAP40 ARHGAP8 ARK2C ARL14 ARL14EP ARRDC4 ASB7 ASCL2 ATG5 AVPI1 AXL B3GNT3 BARX2 BCAS4 BCL2L14 BCOR BET1L BMAL1 BMAL2 BMPER BNC2 BPGM BPIFB1 C11orf58 C11orf91 C17orf67 C1QTNF1 C1orf105 C1orf116 C1orf198 C5orf46 C6orf132 C8orf48 CA12 CACNG4 CALB1 CALD1 CAMKK1 CAND1 CAPN9 CAPS CAPSL CARD9 CAV2 CAV3 CAVIN3 CBX7 CCBE1 CCDC190 CCL2 CCN2 CCND3 CD180 CD200 CD22 CD274 CD28 CD44 CDA CDC50B CDC6 CDC7 CDH11 CDH13 CDH19 CDH3 CDH6 CDK1 CDK14 CDK5 CDKAL1 CDKN2A CDKN2B CDKN3 CEACAM3 CEACAM6 CEP290 CGAS CGN CHSY1 CILK1 CIROZ CLDN7 CLIC5 CLIP4 CLPSL1 CNDP1 COL12A1 COL13A1 COL1A1 COL1A2 COL3A1 COL6A3 COL9A3 COPS8 CPAMD8 CPNE4 CPQ CRABP2 CREB3L1 CSF3 CTAGE1 CTIF CTLA4 CYP27C1 DAB2 DCBLD2 DCLK3 DDX11 DDX3X DENND2A DENND2B DENND2D DENND3 DHRS2 DKK3 DLC1 DLX5 DMRTA1 DNAH5 DOCK2 DOCK8 DSC3 DSCAML1 DSG1 DSG3 DTX4 DUSP4 ECHDC3 ECT2L EFNA5 EFR3A EGFR EHF EIF2B2 ELF5 ELFN1 EN1 EPG5 EPHX1 ERBB2 ERBB3 EREG ERLN ERMP1 ESR1 ETV1 EYA2 EYA4 F8A2 FAM110C FAM174B FAM20C FAM25C FAT1 FBXW12 FEZF2 FGF2 FGF5 FGFR1 FGFR2 FGFR3 FHIT FHL3 FHOD1 FHOD3 FIBP FIGNL2 FJX1 FLNA FLRT1 FLRT2 FMNL1 FMO1 FOXA1 FOXC2 FOXD1 FOXO1 FOXQ1 FSCN1 FXYD2 FXYD5 FYB1 FZD2 GABRE GABRP GALNT17 GALNT3 GAN GARRE1 GATA2 GCNT2 GDNF GJA5 GJB3 GJC3 GLI2 GLIS3 GNA14 GNRH1 GOPC GPC6 GPR87 GPRC5C GREB1L GREM2 GRIN1 GUCY1A1 GYPC H2AC16 H2BC3 H3C6 H3C7 H3C8 H4C2 HACL1 HAPLN1 HERC4 HEY2 HGFAC HIVEP2 HMGA2 HMGCS2 HNF4G HOXA1 HOXA11 HOXA6 HOXA7 HOXB6 HOXB8 HOXB9 HRCT1 HRH1 HS3ST3B1 HSD3B7 IDO2 IFIT3 IFITM2 IGF1 IGF1R IGF2BP2 IGF2BP3 IGFBP3 IL12A IL17B IL18 IL4R IL6 IL6ST IL7R INHBB INSIG2 IRAK1BP1 IRS2 IRX1 IRX2 IRX3 IRX4 ISL1 ITGA11 ITGA5 ITGB2 ITGB4 ITGB6 ITGBL1 IZUMO2 JADE2 JARID2 JCAD JRK KCNH5 KCNJ12 KCNK5 KCNS1 KIF13A KIF25 KIRREL1 KIT KITLG KLF12 KLF4 KLF9 KLK10 KLK6 KLLN KRT13 KRT14 KRT8 LAMC2 LAYN LCN2 LDLRAD4 LETM2 LGALS1 LGMN LIF LIFR LIPH LONRF3 LPAR6 LRATD2 LRRC37A LRRC7 LY6D MAB21L4 MAL2 MAMLD1 MBOAT1 MC1R MCF2L2 MCTP2 MECOM MEIS2 MELTF MET METTL4 MEX3C MGST1 MISP MMP2 MMP20 MMP28 MMP7 MMUT MPEG1 MRC2 MROH6 MROH9 MRPS30 MSI2 MST1R MSX1 MTAP MTCL1 MTMR12 MTUS1 MUC16 MUC5B MVP MYBPC1 MYEOV MYH14 MYL9 MYO5C MYPN NAB1 NARS2 NBPF4 NBPF6 NDUFV2 NECTIN4 NEDD9 NEGR1 NFIB NID2 NLRP10 NMNAT2 NMT2 NNMT NOG NOM1 NPAS3 NPR3 NPY4R NR2F2 NR3C1 NRARP NT5E NXN NXNL2 ODAD2 ONECUT3 OPRK1 OR1I1 OSER1 OXR1 OXTR P2RY2 PADI2 PAPPA PAX7 PAX8 PCDH7 PCDHGC5 PCED1B PDCD1LG2 PDE1C PDGFB PDGFRB PDHX PDZK1IP1 PECAM1 PEG10 PGBD5 PGM1 PHLDA1 PIK3C2G PIK3CG PKD1L2 PLA2G2C PLAAT3 PLAAT4 PLAC8 PLAT PLCXD3 PLEKHF1 PLEKHG7 PLG PLIN2 PLOD2 PLPP1 PLSCR2 PLXNB2 PMEPA1 POU2F2 PPARGC1A PPARGC1B PPP1CB PPP1R1B PREP PRKAG2 PRKCA PRRC2C PRSS12 PRTG PSG1 PSG2 PSG5 PSG7 PTK6 PTPN18 PTPRB PTPRE PTPRG PTPRK PTPRM PTPRO PUM3 PWWP2B PXDN PYDC2 QRSL1 RAB32 RAET1E RAI14 RANBP3L RARRES1 RASA3 RBM47 RCOR2 RGMB RGS3 RHEX RHOBTB2 RHOD RHOH RIPOR2 RLF RNASEH1 ROBO4 ROPN1 ROPN1B ROS1 RUSC2 S100A16 S100A9 S100P S1PR3 SACK1C SAMD4A SBK3 SCPEP1 SCRN1 SDC2 SEPHS1 SERINC5 SERPINA3 SFMBT2 SH3BP2 SHB SHISAL1 SHROOM2 SIDT1 SIM1 SIRPB1 SIRPD SLC16A6 SLC16A7 SLC19A1 SLC22A15 SLC24A3 SLC29A3 SLC30A8 SLC37A2 SLC43A3 SLC4A11 SLC4A8 SLC9A7 SLFN5 SLIT2 SMAD7 SMARCA2 SMOC2 SNAI2 SNCG SORCS2 SORL1 SOX10 SOX15 SOX2 SPACA6 SPDEF SPOCK2 SPP2 SPRY2 SPTBN2 SRCIN1 SSH3 ST3GAL1 ST8SIA6 STAG1 STAM STK3 STMN2 SUN1 SYCP2 SYT8 SYTL1 TAB3 TACC3 TACSTD2 TBC1D30 TBL1X TBX18 TBX3 TCAP TFAP2B TFAP2C TGFA TGFB3 TGFBR2 THBD THBS1 THUMPD2 TIMP2 TLE4 TLR5 TM4SF19 TMCC3 TMEM114 TMEM144 TMEM156 TMEM217 TMEM40 TMEM63C TMEM8B TNC TPBG TPM2 TRDMT1 TRIL TRIM29 TRIM32 TRIM47 TRIO TRPM8 TRPS1 TSHZ3 TSPAN2 TTI1 TUBB6 TWIST1 TWIST2 TYMP UBALD1 UGT1A6 UGT2B7 UNC13D UNC5C USP17L10 UTP23 VAMP3 VCAN VSNL1 WASHC5 WFDC3 WNT11 WNT5A WWTR1 ZBED2 ZBTB16 ZBTB17 ZBTB47 ZC3H12C ZC3H18 ZDHHC7 ZEB1 ZFHX4 ZIC4 ZIC5 ZMYM5 ZNF114 ZNF469 ZNF521 ZNF532 ZNF655 ZNF703 ZNF804A ZZZ3
